Paper: PMC11927631
Source: Rummagene, which extracts columns of genes from supplementary tables. Genes are given as human symbols even where the study used another organism, and not in the table's order.

Column: sciadv.adp9052_sm.pdf-18-Unnamed_0; sciadv.adp9052_sm.pdf-20-Unnamed_0
Genes (21): PTPRC, IL10, CD33, CTLA4, CCR7, KLRB1, IL3RA, IL7R, B3GAT1, CD19, CD14, KLRG1, NCAM1, CD163, CD69, CD27, IL17A, CD28, THY1, CD4, CD40LG
